Paper: PMC8762369
Source: Rummagene, which extracts columns of genes from supplementary tables. Genes are given as human symbols even where the study used another organism, and not in the table's order.

Column: main.nxml--Target
Caption: of miRNAs that have been associated with metastasis in GBM patients as summarized in **Table 1**  Metastasis-related microRNAs in GBMKLF15RTEL1TRIM44EGFREZH2SUZ12cyclin D1, CDK6, MMP2, MMP9, N-cadherin, integrin β1MMP2RWDD3ADAM9SMAD1TGF-β2ZEB2IGF2BP2SNAIL1TTKIRG1ZBTB20Spry2KIF23PIWIL1MMP16CREB1ATF2PTENIGF1, IGF1RNOB1Wnt/β-cateninLHX6NAIF1SP1Sirt1RECKFGF7, CAV2Wnt5aTIMP2REPIN1MTDHSALL4RAB22AMSNE2F1MDA9/synteninAkt1ZEB1, ZEB2RKIPβ-cateninYWHAGMTA2TGF-β1SPIN1TIMP-2GAS41/miR10bezrinIGF2BP1FZD7PPP1R3LMAPKAP
Genes (41): ACOD1, ADAM9, ATF2, CREB1, E2F1, EGFR, EZH2, EZR, FZD7, IGF2BP1, IGF2BP2, KIF23, KLF15, LHX6, MMP16, MMP2, MSN, MTA2, MTDH, NAIF1, NOB1, PEBP1, PIWIL1, PTEN, RAB22A, RECK, REPIN1, RTEL1, RWDD3, SALL4, SMAD1, SNAI1, SP1, SPIN1, SUZ12, TIMP2, TRIM44, TTK, YWHAG, ZBTB20, ZEB2
